Source: Rummagene, which extracts columns of genes from supplementary tables. Genes are given as human symbols even where the study used another organism, and not in the table's order.

Genes (2326): ADAMTS15, COL6A3, RPL31, IFITM10, YRDC, CORO2B, ZC3H12B, CA9, HAPLN3, GOLGA5, MGAT5, SLIT1, NR4A1, SCUBE1, SLX4, INF2, FGF14, TAGLN3, CEMIP2, PTPN13, ABCA1, GAD2, U2AF1, KNL1, TCF4, VIM, STOX2, ARID1A, PCDHB2, GUK1, MAP1LC3B, CCDC80, FGD4, HNRNPL, SMG6, GRIN2A, NDEL1, NALF1, TAF13, APBA3, RPL5, SYNM, TMEM164, SERP1, TMEM97, ZCCHC7, SAP18, RIMS1, POLN, FLRT3, PREX1, SIK3, NR1D1, ZNHIT1, SGPP2, TOB1, EIF3D, ATF5, SNRPD2, CD163, LRATD2, ARHGAP20, VPS50, SFT2D1, PTMS, N4BP1, ATAD3B, NACA, DHCR24, EEF1AKMT3, PRKCG, MYCT1, IFI44L, RNF215, KLF10, ENO1, NRG1, SUCLG1, DSEL, LIX1, LTBP4, SART1, TPT1, NLGN1, PLEKHM2, CATSPER3, IDI1, CLASRP, AJAP1, BACH2, FST, SNRPB, C19orf81, MDM2, SEM1, SNTG1, RCN3, ATP2A2, SUPT5H, GRID1, SUDS3, MVK, XKR4, DMBX1, CPNE1, MFSD2A, SRSF4, CLPP, CUX2, SORT1, SLC5A7, TRAPPC6A, EZR, POGLUT2, YWHAB, RIMS4, ATG101, FREM2, ALKBH7, TMEM200A, FBLN2, RPL13, CAMLG, LSM7, ANAPC11, NANS, FTL, CCDC107, PDE9A, SALL1, NEBL, SEZ6, UBTF, PAPPA, SCAF4, AMOT, TSC1, CKB, CREB1, DDIT3, IMP4, KLHL36, BUD23, EXD3, HIPK2, DENND4A, MALSU1, SYNPR, SSTR2, CNBP, HS6ST3, DNTTIP1, SMIM29, PDGFB, FTH1, PIM1, HS2ST1, ERFE, H1-10, GALNT8, WNT2B, CXCR4, IGFBPL1, ALCAM, NWD2, SRRM1, TEX261, ARNT2, KCND2, QPCTL, SPMIP6, RAB40C, XPR1, PRTG, PDE4B, KLF2, SCD5, FAM169A, EFHD1, NUDC, TMEM269, ZNF581, SPOCK1, LUZP2, XYLT1, FBXO25, KHSRP, LHX5, TMEM72, UCN, FOXRED2, NUP37, RPL37, RELA, AP2B1, SPRY4, MYCBP2, IPO9, PDIA5, KMT5C, DAZAP2, IDH1, KLHL29, GOLGB1, C5orf22, ABCD2, C1S, NSD2, COX6B1, AGTR1, GPRC5C, ARFGEF3, SYT7, RNF168, NDUFS8, ITPRIPL2, ZNF236, NCALD, THSD4, ABHD2, CPD, MAGI1, AFF2, SEPTIN1, CPLX2, OST4, PIM3, NOAZFP, SUN1, PTPN5, SCML1, MYH10, SLC16A12, CPNE8, GAL3ST1, PEAK1, TRIM44, VLDLR, PLAGL1, MBP, RPS12, CYRIA, ARRB1, EAPP, CD99, MBLAC2, KCNJ2, BGN, GLIPR2, AMER1, PRAME, MYO10, SLC16A3, ZRSR2, SYT10, JPH3, TFEB, LRRN3, SEMA3B, TENM2, SREBF1, DCLK1, SFXN2, ATXN1, PLXNA4, DUSP6, THBS1, SAFB2, IMPDH2, ANKZF1, RPL21, UQCRQ, PRKCB, SAR1B, TIMP3, MRPL4, SYNE2, TTC9, E2F4, H2AC11, RPS25, SOCS2, GABRB2, SUN2, ENTPD3, CD36, RNF39, CDH18, GRIA1, DPP6, CD81, MICB, PPFIA4, GRM5, DNAAF9, RPL35A, LRRC61, PPIE, SCN9A, UBR1, SNX19, ASTN1, SMCHD1, ACOX2, LRRC1, CNKSR2, B3GAT2, SYNE1, TNMD, RGCC, NEFM, SDC3, PNRC1, DYNC1H1, ARRDC3, DNAJB2, RNH1, PLPP5, ZSWIM5, NCAM1, BANF1, MYT1L, TDRKH, COL6A2, AKAP13, SH3GL2, ERC2, MICAL1, H2BC11, FEM1B, CSF1R, REL, ZNF20, SEMA3D, TBC1D17, SERPINH1, C5orf34, RPS13, GNB4, BRF2, IGSF3, IER5, CREB3, C17orf100, PCDH7, PDYN, FOXD1, PLD5, RELN, RSPO2, EIF3K, IL36G, ARFGEF1, PCBP3, METTL5, CCND1, GPR26, PCNX1, TEX9, ITGA7, ALKBH5, PHOX2A, HDDC2, SYNPO2, HNRNPUL1, TP53, SH2B3, GABBR1, LDAF1, GORASP2, MORF4L2, PCDHGB5, TENM1, LAMTOR4, MYO1B, GABRE, SNRPC, ZBTB18, GRIA2, NDUFB7, GRIN2C, AKAP9, ZDHHC14, PON2, RPE65, GSDME, PRR35, FOXQ1, RPL7, SLC19A2, LIFR, PCDH17, KCNB2, NTSR1, ARHGAP32, MYLK, CLCN4, SYT4, SPTBN1, RFX3, XPNPEP3, ATRX, CACNG8, PATJ, FBL, CELF4, MAVS, POLR3A, NR4A2, GPR4, NPAS3, CUL5, COPB1, ZYX, DHCR7, LPAR2, BRD2, STOM, RSAD1, FOXL3, PIP4P1, POLR3B, CHD9, ABLIM1, EIF2D, SLC36A1, MGA, FAM78B, EIF3C, SGTA, MRPL43, PHB2, RBFOX3, PAX5, PDZD2, PCGF1, LOC102724560, AKAP8, RPLP1, PBX3, LSM11, PHF1, NCAM2, TRIM33, RASGRF2, PDCD1, HECTD4, APC, PPP1R9A, RPL39, PEG10, SHC3, NTNG1, CRIP1, TEX2, ANK2, GNAL, SDE2, SHROOM3, RBBP8, KIF15, TBX3, CSF1, ELP5, EN1, UBALD2, RPL36, SFRP1, KIAA1549L, ABCA5, ABCA13, DBH, PTPRZ1, CCDC28B, TRIM4, TRIM2, SPRYD3, CDH4, TM2D3, NEUROG1, FBXO41, NPM1, UQCRHL, SIK2, UTRN, FADS2, TMX4, TDRP, MRPL2, RALYL, ATXN7L2, BMPR2, HABP4, CAMKV, NFKB2, PRPF3, ZFAND2B, IFI27L1, PRX, FAM135B, VPS13C, TUBA4A, RPL4, MAF1, SLC4A8, CD63, GOLGA6L9, SPTAN1, TSLIG2, TGFBR1, EMILIN2, SSH2, RNF126, MICA, DNHD1, RABGGTB, LSAMP, MXD1, MMAB, ELOVL5, MDH2, RPN1, SLC38A1, ZBTB7B, ACER2, VEGFA, FOXO1, SGPP1, WHRN, CAMK2A, STOML2, DPP10, CALHM5, MID1IP1, NPNT, BTBD8, SLC1A1, SLC29A4, CCDC102B, MPDZ, MAGED4B, STON2, PPP1R3C, CEBPB, ANK1, MAT2A, CACNA1C, PTGFRN, ANK3, SAT2, RPS19, RPL35, RPL18, WIPI1, RPL14, PPP1R13B, GPR12, SHISA6, DSCAML1, VGLL3, C4orf50, IGFBP4, AOC3, MMP23B, MED8, CSMD1, PDZRN4, B3GALNT1, RTN4R, SPTB, CLSPN, BCL11B, GASK1B, KCNC4, GTPBP6, THOC3, ARHGEF2, CELSR2, NR2F2, EOLA2, TMEM256, HPCAL4, NOX1, HEATR3, PTPRN2, ELOB, SV2C, SAMD5, ATRN, N4BP2, EXOC6B, DNAJB5, RGL3, DTX4, TUT1, FAT1, SEMA6D, SLC18A2, NEXMIF, AKAP12, HMGN1, PSMG3, DKK2, SCN2A, RAB9B, ZWINT, ABT1, RPS5, CRY1, TRMT1, RPL24, WDR54, TRIM56, KCNS2, UTP14C, SLC12A5, TPD52L2, SURF4, RASGRF1, HOMER1, ZBTB4, CCDC17, REEP6, PSMB3, WASF3, ETFB, FGFR4, RHOBTB2, ZNF714, IBSP, EIF4G2, TLN2, KIF19, NOTCH2, KDELR2, DLGAP1, PROCA1, FNDC11, GDPD1, PPM1E, ZNF540, IFNAR1, TP53RK, SETD9, SLC2A13, CLEC11A, SMNDC1, RASL11B, EXOSC5, YKT6, IGIP, CNTNAP2, CLSTN2, TDRD7, LAMP5, ZMYND12, TSPAN2, C1orf174, ATF4, C8orf34, ADGRB3, MAGEE1, RPS29, MAPK7, IFT20, ONECUT2, CD47, NIPAL1, GUCD1, EPCIP, BTG3, TBCC, BHLHE40, EIF1, TMEM229B, ZIC1, ACKR3, BTF3, CCNB1IP1, TMEM14C, PMM1, WBP2, P4HB, TCF7L1, RPS15, FBLN1, TBCK, EPB41L1, RSL24D1, KLHL13, PEA15, PFDN6, PAM, OPCML, SLIT3, CCDC90B, TSC22D4, CREB5, FZD3, LMX1B, SCRT2, NCS1, ATP9A, SCAMP1, CDYL2, MGP, NADK2, SPIN1, KIF3A, INAFM1, PES1, GUCY1A2, LTBP1, KMT2A, UBL5, C5orf24, ASAP1, NUDCD2, PCDHB16, PIR, CLASP1, FLRT2, MYCN, NTAQ1, HCN3, DNAJC5, DAGLA, SC5D, PELP1, NOMO3, ACTR5, SAMD15, PTPRM, RAB34, YIF1B, GDAP1L1, MITF, EMC7, PCDH1, ATP5MC1, PRKCSH, SLC6A11, AQP1, SOX10, NAA30, DEXI, SPATS2L, ESM1, BCAS1, TNIP1, CASK, FNDC3A, C11orf96, CACNA2D1, RPS6, R3HDM1, KIAA0930, SYN3, FAM162A, SH3BGRL3, ARHGAP22, SLC4A3, KIF13B, PTTG1IP, YJU2, PTPRO, GRIK2, ZPLD1, BAIAP2L2, HSPA5, IKBKG, AMPH, PRDX4, TNXB, SPTY2D1, SPRN, TRIP10, COL21A1, LCNL1, UBA52, CMTM4, MYO15B, BMP7, DDC, PBX1, ETV3, AVEN, HTR2A, SLC17A6, DIP2C, DNAJC3, SNRPA1, IRX1, DOK6, GOLT1B, PABPC1, KIAA1549, SF3B4, ARL4A, CLK1, ATP1B2, UROD, RGS6, MAP2, ZNF641, FKBPL, BTG1, STXBP6, EFR3B, FDFT1, NXPH1, MASP1, KIF26B, GOLM2, DBP, SLC25A48, FBXO30, ATP2A3, SCD, CCND2, DYNC2H1, WNT8B, RNF181, DCXR, NPC2, UBASH3B, TXNIP, RACK1, FHDC1, RALGAPB, DNM3, HERC5, DOC2B, RPL38, NCBP1, FNIP2, POLR1A, TFAP2A, MRAP2, DUSP1, EHBP1L1, ATP6V1F, UBE2S, CCDC61, NPW, TSPO, RGS17, WDR89, SLC3A2, PREP, SLC1A2, FHIP1B, DAD1, NALCN, EIF3G, ZHX3, ARL6IP6, SCML2, RCN1, PSMD8, ST8SIA4, CNTN3, FRRS1L, TMEM11, PSMA7, KLRF2, PARM1, CLDN3, CIC, SHTN1, NGFR, CHCHD2, HOATZ, CA8, EN2, FAM3C, PCSK1, CCR7, PRSS23, RBM3, RPS3, RHOH, KXD1, HSPA6, HNRNPU, MRPL18, RPS21, RAB8B, APBA1, CCDC9, CDH10, NPTX1, SNX3, PLCB4, ANO5, GPX4, BCR, PRICKLE2, EGLN3, APOL2, SRP54, MAP3K9, CEP44, RARRES2, COL7A1, LENG8, HGS, LSS, TRPV4, PAQR6, LDAH, DDIT4, CALCA, ATP8A2, KYAT3, SYNJ2, ZNF518B, WARS1, SEMA3A, EXOC2, TRAPPC2L, CADPS, WDR55, AURKAIP1, THAP3, MCF2L, NINL, APOL4, PGAP1, RAB3C, FASN, RPL10, ATP2B2, BECN1, JAG1, TBC1D9, GEMIN8, NTRK1, STX1B, RPL11, IL17RD, AK5, RALY, CREBZF, ADRA2A, RGS7, NDUFA12, DUSP4, GASK1A, CIB1, FOSB, CTU2, AFMID, BLVRB, CADPS2, ITGA6, BCL6B, TENM4, ITSN1, XAB2, ST6GAL2, RAB27B, NFIB, NEU1, HS6ST2, SRGAP3, GCAT, GRIK1, POLR2C, SLC39A7, NRSN1, SESN1, BTG2, MICAL3, GPR22, IGFBP6, TMED3, HSPA1A, THSD7A, ZFHX3, FMO5, POFUT2, VKORC1, MEF2C, STC2, STARD4, ABCA12, EFCC1, BUD31, NOPCHAP1, SNRNP70, FAM229A, MTCL2, NETO1, SLC23A2, EOLA1, ZMYND11, RPL13A, AMOTL1, ZNF775, UNC119, RAB26, FAM241A, SLC25A26, TMEM9, AGO2, TMEM39B, CELF5, TNFRSF10D, KAT8, MAP3K3, IL1RAP, PCDH10, PAQR8, RNF213, DNAJC13, SLFN5, PTN, HMGCS1, MED19, MKI67, FAM171B, ZNF613, HNRNPC, KCNA4, TF, SSR2, GPRIN3, ZGPAT, NDUFB10, SBF2, DOCK4, NEGR1, NELL1, MFAP4, SLC6A1, SLC27A1, LMNTD2, ATP5MC2, NOL7, GLIS1, TTYH1, SOX8, NABP2, DDX39A, ZBTB38, COL6A1, OPRK1, N4BP3, RPL3, SPOCK3, PYROXD2, RERE, EEF1B2, RASSF5, TMEM259, HINFP, SDCBP, MAP1A, FOLR1, NPPC, LGALS1, NES, HSPA1B, EFS, COX5B, H2BC21, EMP3, ST13, HSF4, B4GALT6, LINGO2, MCF2L2, SAMD12, CARHSP1, IFI27L2, POLR2J, ELMO3, RPS18, YTHDF1, LTA4H, TRIO, CA12, ABCG1, NAP1L3, POLR3D, RAB3B, FRG2C, PTPRD, DPP9, GPR61, DOCK1, USP24, RPH3A, FXN, HSPA12A, TUB, SDK2, CREBBP, ALG3, DBR1, SOX9, MRPS12, CDH13, LPCAT4, THSD1, TAFA2, HES5, S1PR1, RAD50, MEIS2, UBAC2, LRP4, ZNF697, YIPF2, ANGPTL6, FDPS, PSD3, GAD1, ARFGAP1, CADM2, RTN4RL2, PRR14L, COL24A1, KDM4E, POP1, ST8SIA3, CACNB2, FRAS1, RPL28, CIAO2B, PRSS8, AKAP8L, KLHL21, DCAF11, SF3A2, MIB2, MOB2, TRRAP, ZBTB20, H1-3, TIMP1, PPL, ZNF77, MCM4, PTPN23, WDR1, HCRTR2, TINCR, CALR, TSPYL2, PPM1H, CYP51A1, CHRDL1, LRATD1, SF3B5, IGSF8, TMEM132D, HEXIM2, HILPDA, EBF3, EFNA1, SLC9A6, COL4A1, DCBLD2, ERFL, CDH20, KIAA1217, CHD5, CYP4X1, ELAVL2, C1QL1, TACR1, ATP2B1, LMOD3, COL4A3, RPL41, ASIC2, PCDHGA12, MECP2, ERC1, ETNK2, SIPA1L1, PHC2, TLE4, WRAP53, CDH8, CD164, TRIM52, ANKS3, GET4, DYRK4, FABP3, SRSF5, PRSS27, SMCO4, SREBF2, SLC24A3, CACNG5, DUSP18, DCAF13, SSH1, SYT17, MCM10, HSPB1, ANO3, CHMP2A, SLIT2, MARVELD3, ZFPL1, DCLK3, SYTL4, UBXN1, SLC41A1, ALKBH2, TMEM178B, ZNF106, KLC4, IFT70A, MED1, FAM43A, PRKACB, ACSS1, OXTR, LRCH4, RPL34, SCN4B, POLE3, PHF21B, CHRNB2, MYL6, MYDGF, DMXL2, ICAM5, IQCE, ST18, BLTP1, WNT4, SLC6A17, TMEM132B, RPS15A, JMJD6, SEC13, COMMD6, TIPE3, P3H1, CBFA2T3, KCNB1, PDGFRB, TSPAN11, ZNF512B, HSD17B7, OSER1, GDF11, SLC35D3, PARVA, PFDN2, IKZF1, EML1, ZNF462, AGAP1, MAB21L2, RPS16, IKBIP, TYK2, HS3ST1, FAM53B, ASS1, PCLO, DOP1B, MELK, ADAMTS3, ANGPT2, DNAJC4, MRLN, RAB11FIP4, FAM86B1, SLC9A7, GABRA2, RNF103-CHMP3, EDIL3, LGALS3, RTKN2, BARHL1, FBXO8, SCN3A, PAX2, TIMM10, ROBO3, MICU3, CSMD3, TBC1D3G, DKK1, C1orf35, USP36, GPC6, SMG9, GDA, KCNC1, TMEM41B, BPIFC, RAPGEF4, TMEM205, COL11A1, KCNIP4, PRKAB1, RYR3, DNAJB9, MAP1B, DNAJB1, ZNF263, NAP1L2, SCN3B, HSD11B2, GALC, RPS6KB2, KDM3A, POLR3H, RPS20, ARHGAP44, USP47, FHOD1, ERH, PRAMEF2, SPG11, PFDN5, LRP1B, WLS, STK32A, NOP53, SERF2, PARD3B, HK1, TUBG2, CNTNAP3, SULF2, PLXND1, CDKL5, MYADM, NFIX, CLCN5, DUSP16, DNPEP, MFAP3, CREG2, MMP16, FOXO6, RALGAPA1, ADM, PGM2L1, EIF4EBP1, TNIK, IGF2BP1, TECR, DACH2, AAK1, GSTK1, PTBP2, TRIM22, PAK5, KCNMB2, OLIG3, PQBP1, MYBPC1, SCARF2, ZFP36, DEDD2, PNPLA3, DICER1, ARFGAP3, LOXL2, PLEKHG1, RALGAPA2, NUGGC, FAM117A, TNFAIP3, STK32B, HECW1, RAX, ALG2, C1orf52, PLXDC2, CYP26B1, CRACD, PDE3A, SRD5A1, SYNE3, RPS3A, CACNA2D3, RPS11, DGKD, SMIM13, GABRG3, SORBS2, SHROOM2, LPIN2, SLC31A1, PLA2G6, BCL3, CUTA, SELENOK, INSIG1, IRS1, ZNF135, SPARCL1, ERF, MAP1LC3B2, PNPO, DLL1, WDR74, LDLR, CD9, CEBPD, SRSF8, SLC17A7, CAVIN2, SEMA5A, PCDHGC4, PPP1R14C, PER1, FRMD3, RHBDF1, BRI3BP, SCHIP1, FGF12, BEGAIN, MRPL40, PGM3, LPL, SELENOS, MYO5A, GABRG2, AKR1A1, COL11A2, EBP, SND1, LRP1, CKS2, TGFB1I1, RPL27A, EDNRB, SYNGR4, OTUD1, PGM1, HSPA4L, RPLP0, ADGRG1, RNF166, RPL18A, SQLE, PAK3, TRAPPC2B, CBX5, AAMP, ABLIM3, TTC39A, WASHC5, NBAS, VAT1L, TTLL3, SNX30, UGGT1, EIF1AD, NR3C2, TTF2, PNMA5, RAB31, EPHA6, OGN, ASXL2, GRM3, PRDM8, RPSA, ZFAND2A, DAB1, SCYL2, PRXL2C, UFL1, ASCC3, LRP2, RPL23A, HLA-E, RCE1, H1-0, BABAM1, BNIP3L, SLC32A1, ASIC3, RNF152, RFNG, CIRSR, YIF1A, KCNK12, ZNF521, UNC5CL, WHAMM, GPR88, SP140L, SUZ12, ARF4, ASXL3, ASF1B, PCDHA4, COX8C, RPS27A, HIF3A, TPM1, FADS1, ALK, MZT2B, PIK3IP1, SLC25A13, COX4I1, MVD, CD82, DDX55, PLPPR4, PRKDC, ZIC3, LAMTOR5, RRP12, DNASE2, DDAH2, CPNE9, TEAD1, BOLA2B, ZC3H12C, KCNJ13, RPL12, SLFN12, SFSWAP, PRR20G, LANCL2, TEX14, ZNF830, SLC26A8, SLC27A4, MGAT4C, PHYHIP, RPL39L, TRMT9B, SERINC2, MRPL55, FAM135A, SP5, CRLF1, LRBA, PPP1R16B, PRDM11, NHS, NSDHL, WDR7, PGAP4, RGS4, NRM, HTT, C1orf216, ADGRL3, DPYSL5, DCHS2, PRPH, MAST4, SLC25A3, S100B, PLSCR4, IGF2R, CIMIP1, WNK3, DHFR, LZTS1, CBX6, CCDC12, DNAJC6, DGUOK, PEAR1, UAP1, SPRED3, NFKBIL1, POLR2G, ATP1A4, MCC, TC2N, MOXD1, BSN, ADIPOR1, LRIT3, KIF3B, UNC5D, KMT2D, SERPINI1, GRIN3A, RPS24, CNTN5, MAFF, BTRC, MEIS1, KRT8, HTR1B, CCNG2, NPRL2, LOC124904411, EFNB2, MXD3, MCHR1, DZIP3, GNPTAB, KLHL42, WSB1, TKTL1, TFPI, PRDX5, PARP2, ADAMTS4, POU3F4, POLR2A, TMEM214, PLP1, PHF20L1, NR4A3, PHF24, TACR3, SIVA1, MRPL49, PTPRB, GPR50, SCUBE3, TAF7, UNC5A, NAV3, RPL19, ATXN2L, MRAS, CRELD1, BIRC6, RRAD, FAM219A, PTRH2, ZSCAN29, ANKRD17, GPR27, ARHGAP42, METTL16, CNTN1, KCNN3, CCDC59, TMOD2, NTHL1, GRIN2B, LRRTM3, RPL9, SYVN1, CPNE4, NIBAN2, VWC2L, ACADS, BRINP2, SPMIP4, ARPP21, SYT16, SLC7A14, BCAR3, SMIM26, CHRNA4, ST20-MTHFS, PNP, ZFYVE9, FAM163B, BUB3, LYPD5, CNP, GAS7, EIF3H, PNMA2, CHL1, MAN1A2, CALB2, DIPK1C, CDH15, COL2A1, HK2, ZNRD2, VPS36, OLFM3, RANBP2, SRPRB, MBTPS2, MACF1, PCSK9, CALN1, PRKCE, KIF1B, NXT1, TNPO1, MIIP, ATRNL1, GPRASP2, TMEM63A, GLRX5, FN1, ID4, CCN3, SAT1, MSMO1, NEUROD6, GNAQ, IL11RA, HIVEP2, PDK4, CDC25A, PTPRR, GADD45B, SELENOM, RPS9, PLEKHH3, NHSL2, FGF1, DST, CHGA, H1-2, NBEA, GUCY1A1, ZFYVE21, CHCHD5, RPL29, DLG2, OGFR, RBMX2, NOVA1, YBEY, CNEP1R1, MEX3B, CROCC2, EIF3F, SPATA31H1, ABCA4, GRIA3, HMGCR, POU4F1, PEX39, RETREG3, COQ8A, SACS, AGL, PRKG1, LDLRAD4, DENND5B, INSIG2, RASA4, CAMTA1, CAMK2B, BHLHE22, DRAM1, KLF16, SEC61B, H2AC25, ENC1, LCMT2, PLA2G3, ZNF408, INHBB, ANXA1, NFKBIB, HERC1, MVP, GOLGA2, NSD1, MRPL21, RPS7, BNC2, ZIC2, TFAP2B, RNF187, MLF2, TMEM150C, RPAP2, BMAL2, PTPRT, TULP3, RPS8, ATP5F1B, EPB41L4B, CYFIP2, RSPO1, CACNA1E, PTCHD1, SLC38A10, ZFHX4, KCNH6, ALDOC, TRMT112, NEFL, RASSF4, CDK2AP2, PMAIP1, ACBD3, EFHC2, RUNDC3B, USP9X, PLCXD2, WSCD1, NFKBIA, ODAD1, PKD1, PRRC1, TMEM266, RPS26, GNG8, PRRG1, CDC27, THSD7B, NCOA2, SYN2, BMP2, AGO1, CACNA1I, EDF1, AXL, VTCN1, EXO1, CHGB, MATN2, PALS2, BMP8B, CHD8, RESP18, RPL30, DNAJA3, PAX7, NAPB, HIP1, DCC, EIF3M, TMEM258, NRG3, FAM110B, THBS2, CDC42BPA, KBTBD6, RPS6KA2, EIF4EBP2, ARHGAP26, RPL32, NKAIN2, RPF2, CBLN1, STOML3, SMARCA2, FAT4, NRARP, VWC2, MPC1, SAMHD1, BCAP31, ACAT2, KSR2, PATL1, TRMU, RAB24, CPT1A, HMGB2, CDH22, GPC1, DYNC1LI1, SH3PXD2B, ULK3, PRKCA, LARGE1, RABEP1, VAPB, PIK3R1, LIPG, PTPRE, FGFBP3, SIAH2, PHLDA3, C12orf57, NEURL1, GOLM1, ADGRL2, ZNF692, SHANK1, ANKRD37, ANGPT1, ANKFY1, PNISR, BNIP3, CTNNA2, ATP5MK, THAP10, CNTNAP5, ARID3A, CATSPERG, WIF1, MED10, SCN2B, NUB1, KDELR1, RBM39, MAGI2, PPIA, MAP2K5, CDK6, THRB, RIC3, RNF145, GJA1, APOE, SLC1A5, PGAM5, FIGN, CMSS1, FAM13B, PARP8, ZNF213, NRXN1, BSX, RPS14, CPEB3, COX7A2L, TPI1, MZF1, COX7C, ACTMAP, GABRG1, MGST1, CAPS, PSMC4, MPHOSPH8, HERPUD1, FOXK2, GALNT15, SYT9, RTRAF, SCG2, MAPT, MAP2K6, GABRA3, SWI5, SEC61G, LSM2, CDH9, UBR4, PSMA3, HCN4, ABL2, POU2F2, LRRC23, CSRNP3, SST, NDUFAB1, RPL8, PLPPR5, RPL10A, CCDC184, H2AZ1, DTL, U2AF1L4, ZFHX2, FAS, GNL3, SALL2, NETO2, AKAP17A, FBXL12, RIMS2, C17orf107, C1QL3, P4HA1, HELZ, CSGALNACT1, RC3H2, DOK5, CRTAC1, SYT13, RASAL2, AIP, ARHGAP29, MMUT, VPS13D, ECH1, COL3A1, PHOX2B, NUP188, PPP2R2C, KALRN, SALL3, TP53BP1, RPL37A, POLA1, SCARB1, CTNNA3, C19orf53, RPS27, SLITRK3, FIGNL1, CNTNAP4, ZC3H7B, CENPF, CERK, DMRTC1, C7orf33, PLXNC1, LAMA5, TKT, HEY2, NOL3, PCBP2, NGB, PNMA8A, RNF150, ANPEP, ENO2, TMCC2, H3-3B, NPIPA7, SSTR1, STAC2, RASSF1, FOXE3, CITED1, CD37, TRIM9, ISOC2, RBFOX1, ZNF287, NDUFA1, KDM6B, NEIL2, ARHGEF12, LAPTM4A, NRIP3, LTAP1, NELFA, CCNK, RPS19BP1, XBP1, BAHCC1, GADD45A, MGLL, KLHL1, MAPK15, ACTL6A, MAP10, PPP1R15A, AMH, TRAK2, NHLRC4, MYO18A, LAMA1, CREBRF, RTL8A, ZNF75A, PHKG2, NHLH1, PSMD10, ELFN2, PIK3R3, ZNF804B, WNT5A, NEUROD1, DDN, NCOA5, NDUFS2, HIVEP3, CLDN6, KRT10, RAD54L, SSR4, RTL1, NAV1, SRSF6, ST6GALNAC4, INPP5D, MMRN1, CRABP1, AP5M1, CDR2, KIDINS220, GABBR2, PDXDC1, CALB1, UNC13C, NLGN4X, DSCAM, NPEPPS, SEL1L3, AMER3, CNOT3, TIGAR, GLTP, SH3PXD2A, SYF2, CLK3, MEGF8, DRD2, TMEM81, SEMA3E, COA8, NDP, DNAAF4, AGAP2, DLG5, SLC39A13, RPLP2, HERC2, FUT9, TSHZ2, KIAA0232, PITPNM3, SERHL2, SPATA6, PHACTR2, NGDN, UFSP2, CACNA2D2, FAM184B, LUM, SLC6A20, GCK, NOS1AP, ZEB2, ELOF1, BBC3, CACNG2, TBX21, CNR1, PLCXD3, SLC16A2, LRRC7, BOLA1, DPM3, PCDH15, ANGPTL4, NHP2, ETNK1, CROT, SLC2A3, MXI1, HHIP, FRMD4A, KCNIP1, PIGM, PAX6, TRMT11, YIPF5, EIF3I, TECPR2, RGS16, ENDOD1, RGS2, ATP6V1C1, KHDC4, TMEM101, GALNT17, SAMD4A, LEF1, PUSL1, ADCY1, NMRK2, DCN, PTMA, TMSB10, RANBP17, DRAM2, BICD1, CRYZ, PRKD2, MDN1, NXF1, DLK1, STS, COX14, PCDH11X, TAF5, DBNL, LRRC59, STUM, RPL7A, ARL10, CDS2, TGFBI, DHX32, ERG28, USP34, RPL6, GPR153, DGKI, SMIM10L2A, TMEM65, RCAN1, PRADC1, RPS4X, ZNHIT2, RPL23, KLHL5, CFAP61, CDHR1, MDGA2, ZC3H10, JUND, SGIP1, CDK9, TLX3, SV2B, DOCK3, GDF7, TBC1D1, SF3B2, DHRS3, ACSS2, NSF, ARHGEF17, VPS8, BRINP1, RTL6, KLF6, AXIN1, RASD1, NEUROD2, ARHGEF3, CDKN1B, CEP126, GLRA2, SNAPC2, TRIB1, ARF1, HUWE1, RAD23A, ZCCHC12, LGI3, CLCN6, HECTD1, LONRF2, NEDD4L, TRIM67, FAM217B, PPP1R18, RNF113A, POU6F2, TIMM44, NSA2, FAU, COL1A1, GRM7, KATNAL2, RSRP1, IMPACT, BCAN, BRIP1, BTBD9, JUNB, TANC2, RFK, LRFN5, NDUFA2, SRPRA, BAG3, IRAG1, REV3L, MRTFB, PSMD3, SPMIP1, EMD, CRYAB, POLR1H, NRIP2, KCNK10, HTRA3, TMEM208, PPP2R3A, NNT, MATK, DHX9, MAFA, NUBP2, RTF2, RNF5, WDR45B, PDZD7, VDAC2, LHFPL2, TMEM69, SIK1, ACD, CFAP144, STT3A, PCDH19, IRF6, RAB33A, SRSF1, REEP1, DYNC1I1, NUPR1, FGF13, TH, FSTL5, RCOR2, CCDC88A, SYN1, NARF, RASSF10, CPEB2, FAT3, NDUFV2, TTC9C, SLC25A1, NDUFS5, CCDC177, CHRM3, PTEN, TBCD, IL13RA1, NDUFS7, CMC2, MAN1A1, SNAP91, AGPS, EPHB1, CD46, MED30, ELOVL4, MFAP3L, GALNTL6, ZNF598, PRKAR2A, SLC6A2
Column: mmc3.xlsx-D56_2Gy_14d-gene_id

Paper: PMC11834077 (part 8 of 9)
